Paper: PMC12642547
Gene lists read by software from the paper's tables and supplementary files (Rummagene). Names were converted to human gene symbols, whatever the organism studied; row order is not kept.

Column: media-2.xlsx-Sheet1-SCZ_Microglial_Genes_from_Gosselin_et_al_Science_356_2017
Genes (111): SLC16A3, ARHGAP27, PYGL, ALOX5AP, NIBAN1, FCAR, CTSS, ZFHX3, LAIR1, MYO1F, MSR1, IL17RA, MS4A7, FPR1, LAT2, HELB, ARHGAP9, INPP5D, CASP8, CD4, C1QC, SOAT1, KCTD12, DOCK8, C1QB, C3, ADORA3, APBB1IP, HHEX, SPATA13, TEP1, HLA-DMB, CCR1, IL13RA1, PAG1, PLXDC2, TMEM106A, IER5, LILRB1, CSF3R, SP110, MS4A6A, CD14, TLR2, CEBPA, ABCC4, WNT2B, CD300A, WNT5A, IRF8, C3AR1, PTAFR, ALOX5, SERPINB9, TLR1, SLC2A5, TMEM119, LAPTM5, KBTBD8, RNF213, PPP1R3B, CMTM6, SPP1, SH3TC1, RHBDF2, SASH3, DOK3, PARVG, FCGR2A, FYB1, CYFIP1, ABCA1, ELF1, LCP2, IGSF6, C1QA, TGFBR1, REL, SCIN, SYK, ZNRF2, TLR5, RNASET2, GPRIN3, FCGR1A, STAMBPL1, CARD6, IFI16, ATP11C, MAP3K8, ITGB2, CTSC, SAMSN1, SOCS6, HK2, SH2B3, ZNF217, HSPA1B, VSIG4, IL6R, HCLS1, APOC2, RUNX2, PLAC8, LPAR5, LY86, VAV1, LPCAT2, PTPRC, CSF1R, FCGR3A

Column: media-2.xlsx-Sheet1-Gandal_et_al_Science_362_2018_Postmortem_SCZ_microglia_DEG_cited_in_Ormel_et_al_Brain_Behavior_and_Immunity_90_2020
Genes (93): SELPLG, FGL2, INPP5D, ITGAX, PIK3R5, IL18, BLNK, APBB1IP, CYTH4, HAVCR2, GAL3ST4, FPR1, CSF2RA, SIGLEC11, PLD4, SLC7A7, TLR10, LY86, HAMP, KCNQ1, GIMAP2, PTAFR, P2RY13, PLCB2, TBXAS1, C3, GPR34, IKZF1, TNFRSF13C, SUCNR1, OLFML3, TLR2, RASAL3, SERPINA1, CSF1R, CD69, LPAR5, BIN2, ADAP2, AIF1, MPEG1, LYL1, TMEM106A, CLEC17A, SLC37A2, DHRS9, P2RY12, CYTL1, TLR7, RGS10, DOCK8, CAPG, CD33, ACY3, OLR1, TREM2, FCGR3B, C3AR1, ADAM28, NCKAP1L, LPXN, CD84, LY75, CMKLR1, TMEM119, SAMSN1, ARHGAP25, CYBB, CLEC7A, GIMAP4, B3GNT5, SYK, AOAH, HHEX, IRF8, IGSF6, SASH3, LST1, SLC11A1, DOCK2, LILRB4, ITGAM, TIPE2, LPAR6, GPR183, ST6GAL1, CX3CR1, TRAF3IP3, CD86, SUSD3, HLA-DMB, TLR6, WDFY4

Column: media-2.xlsx-Sheet1-Broad_GSEA_phagosome_all_374
Genes (273): PLD4, CD300A, WIPF3, SLAMF1, MYD88, LOC102723407, F2RL1, PTK2, RAB7B, NCKAP1, CD36, XKR4, FCGR1A, MAPK1, PLCG1, FCN3, FYN, TGM2, MYO7A, MYH9, XKR7, IL15, ELANE, AIF1, BLTP1, ANXA11, LTAP1, ADIPOQ, ANXA1, CD300LF, AXL, PIK3CB, CDC42, WIPF2, NCK1, RAB20, EIF2AK1, SH3BP1, TICAM2, ACTR2, SCARB1, HMGB1, IGLL5, NCF2, PEAR1, SIRPA, MET, HAVCR1, FCER1G, HCK, SNX3, ATG3, CYFIP2, PTPRC, LMAN2, LYST, MST1R, ITGAM, WIPF1, ELMO3, BAIAP2, VAV1, IL1B, C4BPA, APPL1, TREX1, RAP1A, ABCA7, CCL2, SLC11A1, ACTG1, CDC42SE2, AZU1, TXNDC5, ITGAV, NCKAP1L, SFTPA1, MESD, PIK3R1, APOA1, P2RY6, APPL2, LRP1, IL15RA, CD14, WASL, ELMO2, TLR2, BIN2, XKR5, XKR8, MYO1C, MAPK3, CLN3, IL2RB, CSK, VAV2, UNC13D, GATA2, MEGF10, PECAM1, RAB31, NR1H3, PTPRJ, HSP90AA1, ELMO1, SYT11, ARPC1B, PPARG, ADORA2A, ARPC2, CRP, COLEC12, CLCN3, CD247, LBP, PIP5K1A, TUB, PIP5K1C, LYN, NOD2, PLA2G6, RAB27A, AHSG, ITGB1, RAB5A, TYROBP, CALR, TM9SF4, GAS6, RAB11FIP2, IL2RG, ARHGAP12, NCF4, ABI1, MYH2, ITGAL, SIRPG, PIKFYVE, MFGE8, WASF2, DYSF, GULP1, CD3G, MYO1G, IGL, STAP1, C4B, ARHGAP25, RAC2, PYCARD, XKR9, CEBPE, FCN2, LYAR, MARCO, SPG11, ANO6, TLR4, ICAM3, THBS1, CDC42SE1, GSN, PIK3R2, LEP, C2, VAMP7, RHOG, CYBA, SPHK1, FCGR3A, RHOBTB2, RHOBTB1, IGLL1, ITGB3, SPACA3, CORO1A, PRTN3, CLEC7A, DNM2, DOCK2, PLA2G5, MYO18A, ICAM5, XKR6, SYT7, JMJD6, FER1L5, ARPC4, PIK3CA, ABL1, BECN1, SFTPD, CD47, ALOX15, BRK1, RAB7A, FGR, SRC, TULP1, PTEN, ARPC1A, ITGA2, SOD1, CEACAM4, DOCK1, FCGR2B, SIRPB1, MSR1, GRB2, IRF8, SRPX, LOC102724971, PAK1, VAV3, PLCG2, CD302, RUBCN, RAB34, C3, ADGRB1, ACTR3, PRKCE, ITGB2, RAB39A, ADORA1, ARPC3, TNF, LIMK1, NCKIPSD, LEPR, CYFIP1, RHOH, IFNG, TUSC2, TMEM175, TYRO3, RACK1, PLPP4, WAS, TREM2, PIP4P2, CAMK1D, FCN1, RARA, PLD2, RAPGEF1, PRKCG, YES1, SYK, TAFA4, ANXA3, HSP90AB1, APOA2, CD93, ARPC5, PLSCR1, MBL2, FPR2, MERTK, ATG5, C4BPB, RAC1, RAB14, LDLR, CRK, PRKCD, PTX3, CORO1C, ACTB, C4A, FCGR2A, MYO10

Column: media-2.xlsx-Sheet1-Gosselin_DAVID_KEGG_phagosome_cluster
Genes (11): TLR2, C3, ITGB2, FCGR1A, FCAR, CD14, CTSS, MSR1, HLA-DMB, FCGR2A, FCGR3A

Column: media-2.xlsx-Sheet1-Gandal_via_Ormel_SZ_MG_DAVID_KEGG_Phagosome_cluster
Genes (8): TLR6, HLA-DMB, CLEC7A, ITGAM, OLR1, TLR2, C3, FCGR3B

Column: media-2.xlsx-Sheet1-Final_list_of_common_genes_present_in_two_phagosome_lists
Genes (30): CTSS, FCGR1A, SLC11A1, BIN2, CLEC7A, ARHGAP25, FCGR3A, C3, TLR2, PTPRC, VAV1, FCGR2A, TREM2, IRF8, FCGR3B, ITGAM, HLA-DMB, MSR1, OLR1, AIF1, CYFIP1, DOCK2, SYK, CD300A, ITGB2, NCKAP1L, TLR6, FCAR, CD14, PLD4

Column: media-3.xlsx-30_genes_Joy_Synthego_sequences-gRNAs_used_for_Primary_Screen_DRUG-seq
Genes (31): ITGAM, CYFIP1, VAV1, TLR2, HLA-DMB, TLR6, VRK2, FCGR3B, FCGR2A, DOCK2, NTS, PTPRC, ITGB2, OLR1, TREM2, SYK, PLD4, AIF1, CD300A, SLC11A1, CD14, FCAR, BIN2, ARHGAP25, FCGR3A, IRF8, CLEC7A, C3, NCKAP1L, CTSS, MSR1

Column: media-3.xlsx-30_genes_Joy_Synthego_sequences-Unnamed_1; media-4.xlsx-EXP31-Primary_Screen_Measurements
Genes (30): FCGR3A, TREM2, CYFIP1, PLD4, FCAR, VAV1, BIN2, FCGR3B, DOCK2, SYK, ARHGAP25, CTSS, IRF8, MSR1, ITGB2, FCGR2A, ITGAM, CD14, SLC11A1, TLR6, PTPRC, OLR1, CLEC7A, TLR2, HLA-DMB, CD300A, C3, AIF1, NCKAP1L, VRK2

Column: media-5.xlsx-Secondary_Screen-Secondary_Screen_Measurements
Genes (9): MSR1, ITGB2, VRK2, TREM2, IRF8, SYK, VAV1, ITGAM, CYFIP1

Column: media-6.xlsx-Sheet1-KO_Target
Genes (31): FCGR3B, AIF1, CLEC7A, ITGB2, NCKAP1L, CYFIP1, TLR6, TLR2, VRK2, RBFOX3, ITGAM, FCGR3A, ARHGAP25, VAV1, PTPRC, C3, CD300A, HLA-DMB, DOCK2, IRF8, BIN2, CD14, OLR1, MSR1, CTSS, SYK, TREM2, SLC11A1, PLD4, FCAR, FCGR2A

Column: media-7.xlsx-results_padj_0_1-Target_Gene
Genes (25): ARHGAP25, DOCK2, PTPRC, TREM2, TLR6, SLC11A1, ITGB2, HLA-DMB, CD300A, TLR2, FCGR3A, CTSS, OLR1, ITGAM, SYK, C3, NCKAP1L, CYFIP1, CD14, VRK2, VAV1, CLEC7A, AIF1, BIN2, IRF8

Column: media-7.xlsx-results_padj_0_1-DEG_name
Genes (1383): OLR1, IFIT2, VOPP1, TUBA4A, CYTH4, TIMM17A, PSMA5, AP1S2, SAMSN1, KCNJ5, SGK1, NBN, P4HB, SOWAHC, TAF9, NARS1, F3, EIF6, LASP1, CYTL1, CD58, CXCL8, KLF2, TMT1A, ARPC4, NCEH1, AMDHD2, NOP53, ST3GAL2, ABHD2, PNPLA6, COPB1, CLN8, C16orf54, ATP6V0D1, TNFSF15, DCAF7, LPL, ATP6V1D, SFPQ, PRKCD, TLR7, KLHDC2, IARS1, MANEAL, AP3D1, TUBA1B, CCT4, DCPH1, LGALS1, RTL8C, SYPL1, ACTR3, HOMER3, CD164, SMIM3, TMEM43, BHLHE40, SYK, CCL13, CNBP, COMTD1, SSBP1, TGM2, PPARGC1B, COX5B, FNIP2, COX8A, TPI1, TTYH2, APLP2, GNS, GSTP1, POFUT1, CMTM3, DEXI, CHI3L1, LY9, SOAT1, ST14, ZFP36L1, RHOF, ITM2B, CTNNBIP1, MSANTD3, NDUFB4, RAP2B, PSMC6, SLC4A2, WASF1, PTPN18, ERGIC1, HPS4, ANXA2, ZFAND5, SRP14, PHLDA2, GNB2, OCSTAMP, IL4I1, ABHD5, P2RY6, SECTM1, SLC7A8, ARHGAP18, TP53BP2, KCNN4, PLXNC1, ADA2, CRYL1, NSA2, TMC6, ZNF706, SLC23A2, MYO1E, SLAMF8, NME4, SH3BP2, HMCES, CYFIP1, NRP2, ELOVL6, PHACTR1, SPHK1, RER1, RNASE6, YEATS2, BDH1, CCL23, SAT1, AFAP1L1, SNX5, SLC25A3, SLC7A5, NPL, PKM, MAFB, ATP5F1A, HMG20B, CTSA, FAM20C, CCL7, S100B, RPL23, CSPG5, SLC30A5, TIMP1, SNX2, CLTB, KRT10, BMF, ARPC1B, TNFRSF1B, EIF3H, IL17RB, RPL35, CEBPA, CHST13, NDUFV1, CRABP2, RDH12, TNFSF12, FUBP1, LFNG, CD14, IFI6, ASRGL1, SDHA, FCGRT, ZYX, NDUFA10, VDAC3, IL6R, CHCHD10, RPL10, SELENOP, CSF1, DYNLT2B, RNASE1, TEX2, IRF2BP2, LTB4R, PDIA3, PGK1, NINL, PTPRE, LDLRAD3, BCL2L11, OTULINL, TUBA1A, DCTD, CCL4, NINJ1, UBE2E3, TMA7, MYL9, EVA1B, SRD5A1, TPT1, TAP1, TCIRG1, TREM2, ABCG1, DOK3, LAT2, AHCYL1, UCHL1, CYBB, SCARB2, CXCR4, SNX3, JAKMIP2, RPS27, G6PD, COLGALT1, DPP4, YWHAE, DNAJC3, RTRAF, UBTD1, PHLDA3, TBCB, AZI2, OSBPL9, CXXC5, ADAMTSL4, CD37, RGS1, XPOT, ENG, TAF13, MBOAT7, FGFRL1, SLFN11, DNTTIP1, NDUFS5, ZNRF2, ARID1B, CLTC, AKIRIN2, CMKLR1, CXCL3, MICAL2, PGAM1, PCNP, SULT1C2, BRI3, TBC1D8, TSC22D1, ME1, GRAMD4, IL1RN, GADD45G, MXD1, RAMP1, CHCHD2, SLC46A1, RPLP2, C5AR1, TMEM37, OAS1, RAB9A, HSPA9, TMEM123, VKORC1L1, SLC40A1, SMARCD3, UGP2, BTG1, EIF4G2, CALM3, RPS8, RTN4RL2, DHRS7, SH3BGRL, SSTR2, DHCR24, JAML, TUBB, FAH, COL8A2, CREG1, EMILIN2, IL13RA1, MYO1D, SIL1, PRCP, PSTPIP1, ATP5F1B, ZBED3, AP3B1, DHRS3, SLC5A6, ABCD1, CALR, PER3, CCNG2, PSMB3, MYL6, GAPDH, SHB, PTPRJ, SUSD6, LAMTOR2, NFAM1, P2RY13, HMGA1, MMS19, RASGRP4, ITGAX, FPR3, ECHS1, KLF4, RAB32, UQCRFS1, FABP5, BBLN, CTSL, CDKN2D, MPG, SLC38A12, SLC17A9, NAB1, RNF149, YWHAZ, PITHD1, CYCS, TXNRD1, PRXL2A, DCUN1D3, FCGR2B, COX7B, ATP5F1C, PDPN, PPIA, PGM2, HLA-DMA, SH2B3, CCND2, RPS12, UBA3, PNKD, HLA-DMB, CCL18, GNB4, TEX264, CDKN1A, TIMM10, ZNF358, DNAJB5, CLEC7A, GBE1, KLF11, RCSD1, DDX5, GOLGA7B, TGFBI, RPLP1, ETV5, TAX1BP3, TLR8, HLA-DRB1, INTS13, CCT8, VASP, APP, IGF2R, MPC1, CH25H, WDFY4, LRRC8A, EMILIN1, ARF4, ACP5, KIF17, TSPAN17, RAB3IL1, YWHAB, AMZ1, GLUD1, DBI, SPP1, FERMT3, TMEM50A, RPS15, PMP22, NDUFA8, SQOR, MPEG1, NCK1, SYS1, ADCK2, FAM81A, LY86, RNF19B, PLCB2, NDRG2, CMPK1, RPL34, CMIP, RPS3A, HACD4, ADAM8, ACOT8, IL3RA, REEP5, ARF1, ITGA3, DNASE2B, HSP90AB1, ATP6V0B, SLC9A7, STK38, LILRA5, GPR183, IRF2, RANGAP1, RILPL2, ATL1, TNFSF14, RPSA, TCN2, CDK5, DEK, ITGA5, CPM, DPEP2, FDPS, RPS27L, BCL7C, IFNGR1, MARCO, RPL13A, IKBKE, UQCRQ, RUNX1, ACTN1, DCAF13, ALG13, RPS16, SERINC5, MFSD2A, GLIPR1, MMP19, PPIF, B2M, RAB6B, RAB5C, S100A4, CLIC1, PGBD5, FASTK, IFI44L, CAPRIN1, NABP1, CCL8, GGPS1, MPHOSPH6, IFNAR2, SULF2, HLA-DQB2, FCER1G, APOL4, RPS23, LILRB2, ALG5, MGST1, RHOQ, EIF2S2, PTPN1, STING1, SELENON, RPL30, RBP1, LILRA2, ECM1, MRTO4, HNRNPK, PTPN2, PSMB4, FES, CST3, BHLHE41, PON2, EEIG2, CD82, DNAJA1, OAZ2, HLA-DPA1, ATP1B3, EPB41L1, B4GALT5, RAB40B, CTSZ, CXCL2, DAD1, ALOX5, FCGR3A, MRPL3, NUMB, AMFR, CSRP2, GPAT3, PLXDC2, ATP6V1H, PAM, PIK3R1, LAMP2, MMP7, SLC27A3, TIMP2, GALNS, GRN, ITGAM, CNOT7, ELOVL5, ACE, C1QB, ADAM15, HS3ST2, SFXN2, SLC46A3, CISH, B3GAT3, RPL27A, LYSMD2, DOT1L, CDC16, NR1H3, GSN, RARRES1, NUP88, CD300LF, MYL12A, MARCKS, PRNP, DOK2, GOLGA5, RGS19, CD300A, LIMK1, MREG, CTSK, SLA, NDUFS8, SLC39A13, GCHFR, TFRC, PIAS1, MSMO1, LONP1, CFL1, TMX2, NCF4, LSM4, LTBP3, HIVEP3, CKAP4, TMEM59, HLA-DQB1, GALK1, MRC2, MYADM, TSPAN4, SRPX, TBXA2R, BACH1, RNASET2, FLT1, UQCRH, RPL36AL, PLBD1, CD47, CD52, MT-ND4, SNX9, ORAI2, NCOA4, GNPAT, LETM1, MADD, SNTB1, NCAPH, FDX1, SEC61A1, OSBPL8, MFNG, GATAD2A, MAF, BABAM2, ASAH1, EPB41L2, PPDPF, TNFSF13B, SPON2, BIRC7, GDI2, RHBDF1, UCP2, RSU1, EIF2A, EIF1, PHLDA1, BIN2, SH3BP1, IDH1, CAVIN1, RGS10, GPRC5B, RPS15A, NT5C2, LILRB5, C1RL, EIF4E3, EIF3K, MT-ND2, CYP27B1, EFR3B, EIF4G1, CDIPT, LAMB3, IQGAP2, FCMR, NIBAN2, OAS2, HPS1, IQCK, OGFRL1, N4BP1, ALK, CHIT1, ANKRD9, HSD11B1, LDLRAP1, PSMA1, VGLL4, ATP6V1B2, RHBDD2, AMPD3, ICAM1, STIP1, MMP2, TNFRSF14, GPR68, IGFLR1, RPL35A, SPPL2A, MRPL21, RAC2, TCP1, AP1B1, LCP2, OSBPL1A, RAB1A, PDLIM4, MCOLN1, ENO2, IVNS1ABP, PLA2G15, ADAMDEC1, LAPTM4B, PHC2, LITAF, HLA-DQA2, FGFR1, EIF4B, COX6A1, CD44, NLN, QPRT, SPINT2, DGAT1, PTGS1, GRINA, STMN1, XAF1, GPR137B, SLC2A5, ASPHD1, DENR, C1orf122, CAMK1, ATMIN, CCL3, PLPP3, SMIM30, GSTM4, RBPJ, C1QC, SLC30A3, OCIAD1, ADGRE2, C3, BCL3, ARL6IP5, RNH1, DDX6, PSME2, INSIG1, RPS4X, RPL23A, KIF3C, TMEM121B, PSMB6, LTA4H, JUNB, SLC29A3, HTT, ALOX5AP, JUP, RARS1, LGALS9, GCA, PKN1, MFSD12, GGNBP2, ABHD12, HMGB1, NCKAP1L, EOGT, CIITA, FOLR2, APOC1, HSPA5, ATP5MC3, CLIP4, MPC2, SIRPB1, MFSD1, SLAMF7, SPSB1, GALNT12, LSM6, GDE1, VEGFB, TNS3, ID3, AP2S1, CDH23, BNIP2, TMBIM1, CKB, HPCAL1, CBX6, CLEC4A, SSBP3, RPL13, PPP1CC, PLP2, CTTN, RHOBTB2, EGR2, TMEM158, MPP1, SLC3A2, PLEK, VIM, CNIH3, CD74, COX4I1, PRDX6, HYAL3, SLCO4A1, FANCE, PARP9, HDAC3, ATP5PB, GADD45GIP1, AAMP, DCSTAMP, NRIP3, LRCH1, SLC38A6, PIK3CD, DIAPH1, PTAFR, COX7A2, SIDT2, SGSH, ZNF710, UQCRC2, DHRS11, ISYNA1, BCAP31, ITPKB, SIGLEC15, IFT122, GUK1, HLA-DQA1, SMAD2, SERINC3, COL6A1, PSMB5, NPM1, HPSE, PTGER2, MOB1A, TSPAN3, BCL2A1, COP1, RHBDF2, ACOX2, APH1B, TSPAN33, NAA10, SLC1A4, GLUL, NMRK1, WDR83, HSPH1, CEP131, PBXIP1, ADRA2B, ARHGAP15, ARPC2, ACTG1, PTGDS, PITPNB, CTSS, TIPE3, OST4, BIN1, GGA2, SFXN3, PELO, MYOF, MRPL51, CCL4L2, GLO1, ATPAF1, TOR3A, CD109, CD63, WAC, CHMP1B, HSD3B7, RGL1, NME1, RNF167, HMOX1, GALM, DRAP1, NKAP, NUDT14, TDRD3, YIPF3, IGFBP4, VAMP3, GAS2L3, TMSB4X, ITPA, NRBP1, AKR1B1, PAPSS1, HSPD1, CTSC, PPP1R18, NIPSNAP2, STK24, TNFRSF12A, MEI1, TMEM86A, PSAP, HLA-A, STAP2, MAP3K1, CHST11, STAB1, THOC7, C8orf33, P2RY11, CD53, CTSB, TPP1, BLVRB, RSAD2, PCCB, PXN, GUSB, ACAT2, NDUFB9, ITPRIP, ASAP1, ACOT7, CFD, SERPING1, NDUFS7, S100A11, VSIG4, TIPE2, BOLA3, TM9SF2, SCN1B, HK2, CXCL16, KLHDC8B, MMP9, INTS1, PNP, ANPEP, PLAUR, SLC20A1, LAPTM5, FGR, STUB1, CDC37, CDCA7L, RPL11, DUSP14, DRAM1, HCST, PXK, C1QA, ALDH2, ACP2, MRPL12, MS4A7, FKBP1A, PLAU, TUBB2A, HERPUD2, DUSP7, PFKP, OSBP2, ATP2A3, WARS1, CD59, ACO1, FNTA, FASN, CYSTM1, AQP3, SPTAN1, MATK, METTL9, HSD17B12, IL17RA, SLC43A3, APIP, GLRX, RPL21, RBM12, ACSL1, PBRM1, EVI2B, PLIN2, MYDGF, SEMA6B, MAN1B1, MAT2A, PLAAT3, SEL1L3, RPL19, ADCY3, VDAC2, PEA15, VAV1, GDF15, GM2A, CHDH, RRAGD, STT3B, ESD, ZNF219, ATP6AP1, XPC, CTDSP2, TLR4, SDC2, IRF8, LRPAP1, FXYD6, LIMS1, TEX14, CA2, GABARAPL2, PLEKHO1, ALDH1A1, DTX1, SLC49A3, PSMG2, TNFRSF10A, NCS1, ATP1B1, CD9, APOE, ARHGAP22, RPL31, PFN1, HSD17B11, FLNA, ARHGDIB, PPM1M, CMTM6, ODC1, ZBTB38, SLC16A3, RPS25, PTP4A2, GNAI3, ATPAF2, RTN4, TUBB6, RAI14, F13A1, PDCL, FIS1, BCAT1, CYC1, COLEC12, GAL, MKNK1, TMBIM6, NMRK2, SPN, CD40, TRIP12, IL16, HEXB, LMO2, SNRPB2, FUCA1, IAH1, CDC42EP3, DOCK2, SEMA7A, TRAPPC2L, HLA-DOA, RPS28, EBP, CTBP2, TMEM33, PPP1R7, ITGB3, ANO10, DRAXIN, RPL24, SH3BP5, CCL22, HLA-DRA, KCTD17, PIEZO1, RASSF1, LSP1, PROCR, SERP1, QPCT, CD99, ADAP1, ANXA1, SLC29A1, POLR2I, MINDY1, TYMP, HINT1, RFTN1, HPGD, ARRDC4, IL10, NEK6, CALU, APOBEC3A, HAGH, RNF144B, MORF4L2, FURIN, CD300C, CCND1, AHNAK, CYB5A, SPARC, STRAP, BTBD2, ATF3, ARHGEF10L, RHOU, TREM1, LILRB4, MSC, ALAS1, TBC1D14, JKAMP, RNF130, DNAJB2, BAG5, MGST3, CLU, PDCD5, EIF4A2, ATP13A3, LAP3, TNFAIP2, SLC43A2, LIMD2, RAB11A, KHDRBS3, ATXN10, RNF145, NDUFS2, EMP1, NDUFB6, CXCL5, SAR1B, XBP1, GNA12, GPAT2, TXNIP, PREX1, INO80C, RPL7A, PADI2, SH3BGRL3, LIMS2, TRIM14, SMS, ZCCHC2, SRSF5, CYB561A3, NQO1, IL2RG, SCCPDH, FRMD4A, HYAL2, DLST, PLTP, PCSK6, WWTR1, PPT1, MTHFD1, PCGF5, APOO, RPLP0, PRDX5, EVI2A, SNRPN, ERO1A, ABCB8, PNRC1, NTAN1, TTC39B, LIPA, ARHGEF2, CYRIB, LRRC25, OMG, TM4SF19, NCLN, ATP6AP2, SPINT1, NFE2L2, SERPINB1, PLD3, PDE4A, SDCBP, CCDC85B, FSCN1, SDHC, ACO2, ENO1, ACTR1B, TUBB4A, NDUFAB1, G0S2, RALGDS, TOMM40, MSRB2, USP2, SLC26A11, ANXA11, FECH, NDUFA1, TNNI2, RAP1A, MS4A6A, LY6E, CAMP, MCUB, LAPTM4A, EPHX1, CTNS, LMNA, GPNMB, GTF3A, NFKB2, RBM47, ITGA6, ACTB, NDUFAF8, PPP2R1A, SLC39A11, EDF1, FGL2, UBE2K, SNX24, SF3B5, ATP6V1E1, PTPN7, SLC15A3, ETHE1, SPG21, MRPS7, ACSS1, MRPL34, DTX4, YIF1A, DPYSL2, CCL2, YBX3, RBBP6, RPL10A, IFI16, FPR1, RIPK2, IL1R1, C5AR2, PILRA, LCP1, YWHAH, MYBPH, STAC3, SH3GLB1, TXLNA, LDHA, CYP19A1, HLA-DPB1, CRTAP, LGALS3, C2, MICALL1, ACSL3, CLEC2B, SPOCD1, IKZF1, RBM3, KCNQ1, MFHAS1, LACC1, SLC44A2, SNX4, RASSF2, CLPP, PLXND1, RPS6KA1, TIMP3, GIMAP1, S100A9, RTN1, SRM, UBE2D1, GMPR, PSTPIP2, RPL37A, HNRNPF, RPL3, KCNK13, STAT1, DESI2, GAS6, ATP5MG, FCGR2A, COPS3, GGTA1, GPC4, HLA-DRB5, COX7C, AP3M1, AIF1, ITGB1BP1, COXFA4L3, ATP6V1F, MBD2, IL18BP, DUSP23, ENTPD1, PLK3, ARLN, TAP2, SLC66A1, FABP3, MAPK13, CD302, ATP5F1E, RAN, NPC2, C3AR1, MAFF, SLC12A8, ATP6V1G1, MCEMP1, AQP9, MRAS, IL7R, OTOA, MBNL3, PAQR8, TUBA1C, PRKCB, MNDA, HLA-C, RPS27A, PABPC4, PPP1R14B, PRXL2B, DAG1, LDLR, CPVL, CHRNA3, TBXAS1, SRGN, SIGLEC14, RGCC, HK3, CARD19, MESD, NCF2, PLA2G7, RHOC, TPM4, TARS1, PCBD1, FARP1, STAC, DUSP2, CD276, TMEM273, ZFP36L2, PLEKHF1, MRPL37, PIM1, RPS11, CLPTM1L, STX4, NANOS1, SLC11A1, SAMD9L, SLCO2B1, SCIMP, NDUFS6, MRPS34, ADGRE5, PSMA3, ATP5F1D, TTYH3, RAB7B, SCD, VMA21, UQCRC1, ATP1A1, TRPV2, CD209, SDF4, A2M, CCNI, MMP14, MAP2K3, LPCAT1, CCL3L3, SERPINE1, FAM162A, SERPINA1, PTPN12, ITGB5, F11R, MMP24OS, HEXA, TIMM50, SLC28A3, PECAM1, RPS3, CALM2, RCBTB2, TMED3, PRKCA, OAF, CEBPD, PCYOX1, PABPC1, LYZ, NT5C3B, RGS20, CD48, SEPTIN7, HM13

Column: media-7.xlsx-results_padj_0_1-ens
Genes (1383): GGPS1, CLPTM1L, NUDT14, RPS25, PSME2, G6PD, DLST, PER3, DIAPH1, SPP1, CMTM6, PBXIP1, TMT1A, HMGA1, TARS1, IRF2BP2, CTSZ, SPG21, TIMM17A, COX7C, MAFB, SUSD6, TMEM123, PSTPIP2, CLTB, C2, PPP2R1A, RAB11A, HS3ST2, PLTP, PLD3, TAX1BP3, MBOAT7, NT5C2, LITAF, SH3BP1, BHLHE41, ITGB5, RGL1, BDH1, MGST3, EIF2A, EIF4B, MFSD12, FCER1G, FUCA1, HSD3B7, PLXND1, ORAI2, C1RL, NDUFA8, VDAC3, RGS10, DBI, SEC61A1, TSPAN3, ABHD2, TIPE2, HMG20B, SNRPN, HLA-A, C1orf122, BABAM2, SLC15A3, CCT8, IAH1, RPS3A, RTN4, SLC27A3, HSD17B12, SLC26A11, ITPKB, CD52, MCOLN1, ERGIC1, RNF144B, IL13RA1, RAB1A, CCL7, CHST13, LSM4, CXCL5, SEPTIN7, LAMTOR2, SRP14, VGLL4, ACTR1B, LCP2, PRKCA, WASF1, NRBP1, LAT2, TNFRSF10A, CD276, APP, PLA2G15, HNRNPF, MMP24OS, SH3BGRL3, PADI2, C1QB, IL1R1, RSU1, MPG, CEBPD, YBX3, SMS, MCUB, TEX264, CD14, CHMP1B, CMIP, GPR183, C3AR1, CALU, NCEH1, ALAS1, TDRD3, PGK1, CALM2, RARRES1, LIMS2, ZNF706, TUBB4A, ACSL3, HSPH1, GALK1, FASN, DTX1, ATP6V0D1, CLEC4A, VSIG4, RAMP1, GMPR, PABPC4, LASP1, RALGDS, ANKRD9, PAQR8, VAMP3, PPT1, DEK, IKZF1, RPL23, HCST, RPL23A, ACO1, NBN, RBPJ, ADCK2, RBM47, ATP5F1B, PLAAT3, ZBTB38, CD300C, LRPAP1, GNB4, PGAM1, JUNB, MMP14, OAZ2, FLNA, ALDH2, SHB, RAN, RAI14, ICAM1, ACE, SLC2A5, SMARCD3, PPIF, ARHGAP22, PILRA, IFT122, PCGF5, POLR2I, SERINC3, CCND1, TMSB4X, PDIA3, HTT, CCL4L2, ZNF358, FCGR3A, RHBDD2, SQOR, P2RY6, PSTPIP1, DNAJC3, NDRG2, NTAN1, RAB6B, RAB7B, CIITA, HNRNPK, SLC66A1, RGS20, PARP9, PREX1, NIPSNAP2, LILRB5, OSBPL1A, MICAL2, MYOF, ADAMTSL4, PHACTR1, ZFAND5, TPI1, ATP6V1B2, TUBA4A, TIMM10, OSBPL8, SLC16A3, PIK3CD, MRAS, RNH1, TMEM33, TLR8, RNASET2, GATAD2A, AKIRIN2, SDHC, WDFY4, TMED3, EOGT, CCT4, TTYH2, PHLDA1, NFKB2, SLC39A13, CD209, MS4A7, MYDGF, LDHA, ST3GAL2, CD44, THOC7, HSD17B11, BOLA3, PBRM1, RDH12, NME4, CHI3L1, HMCES, PELO, PSMB4, SLC43A2, DCPH1, CCL3, BBLN, DHCR24, CYSTM1, C1QC, TBCB, EDF1, ME1, DPEP2, GLO1, GALNT12, PLEKHO1, CEBPA, NR1H3, COPS3, NDUFS5, DENR, NUP88, SLC23A2, DUSP2, PTPRJ, SDC2, TNFSF12, DUSP14, IQCK, NDUFAB1, GDF15, XPOT, TMEM273, RFTN1, HPS1, TBC1D14, NPM1, ATP1A1, F13A1, MRPL3, TUBA1C, TM9SF2, SIGLEC14, RSAD2, NDUFS8, DHRS11, ACOT8, SIGLEC15, DYNLT2B, ADGRE5, WDR83, IL16, MYL6, SLC25A3, CFD, PABPC1, CTSL, CCL3L3, NINL, POFUT1, ACO2, YWHAB, RPS27, F3, DCAF7, IFI16, MMP19, IRF8, RHOF, LIMK1, DNASE2B, CKAP4, DCAF13, EVI2A, LSM6, TLR4, ACOT7, DGAT1, SNX4, HLA-DQB2, LRRC8A, COLGALT1, P4HB, CDK5, TTYH3, IGF2R, DNAJB5, CD9, SLC5A6, VKORC1L1, GGA2, DRAXIN, IDH1, ABHD12, VMA21, IL6R, IGFBP4, COLEC12, KCTD17, GBE1, P2RY11, APH1B, ATP5MG, PXK, TLR7, HERPUD2, ACTN1, ADA2, RUNX1, RPS23, CD109, ARL6IP5, RPS11, FKBP1A, CCND2, ID3, NCAPH, SLC30A5, ATP5F1E, SNX9, GNS, KCNQ1, KHDRBS3, COP1, CHCHD2, GGNBP2, STAP2, PRKCD, MYL9, ADAMDEC1, ECHS1, SLC38A6, GNB2, HIVEP3, AFAP1L1, MKNK1, SIL1, GLIPR1, SAT1, UQCRC1, BMF, ARID1B, SCARB2, TUBA1B, RNF167, ATP5F1A, TEX14, KLF4, TMEM59, JKAMP, SLC11A1, GAS2L3, CPVL, NPC2, MAF, ASAH1, TMC6, ITPA, PLA2G7, NCKAP1L, PPDPF, PCCB, SAMD9L, DPYSL2, UBE2E3, DDX6, RPS8, DNAJB2, COX4I1, AP3M1, METTL9, SH3GLB1, ATP6V1F, PTP4A2, MICALL1, EIF4A2, SFXN2, OLR1, PLXDC2, TEX2, TYMP, SSBP3, MS4A6A, LONP1, CD48, GLUD1, MYL12A, HLA-DPA1, HSPA9, RHOBTB2, FDX1, CBX6, PNPLA6, CYB561A3, PXN, SYK, COX8A, N4BP1, PSMA3, CHCHD10, CXXC5, TBXAS1, COL8A2, HLA-DMA, AP3D1, BRI3, PRXL2B, PPP1CC, IL18BP, TUBA1A, SMIM3, NARS1, STK38, ATP5MC3, B2M, ATP6V0B, OAF, RPSA, RPL27A, HSPA5, CD40, STAT1, PITHD1, PRKCB, DDX5, RBP1, SIDT2, REEP5, GADD45GIP1, BCAT1, CDC16, TNFRSF14, SRPX, SSBP1, LIMD2, HLA-DOA, CYTH4, CTBP2, FOLR2, CNOT7, AP2S1, UQCRC2, PECAM1, HEXB, NPL, UQCRH, RCBTB2, HK3, RTL8C, CCL22, BCL2A1, RPS15, VDAC2, LAPTM5, ARPC2, SCN1B, CLIC1, TRIM14, EVA1B, SMIM30, SLAMF7, OCSTAMP, RPS4X, PLK3, TTC39B, CAMK1, GTF3A, TBXA2R, STAB1, NFE2L2, LILRB2, TMBIM1, ZFP36L2, PCBD1, CXCL8, RPL21, EMILIN1, FNTA, SRD5A1, FERMT3, GNAI3, MRPL34, HLA-DQA2, TMEM50A, COL6A1, SRSF5, HLA-DQB1, SERPINA1, FRMD4A, LILRA5, CD74, CALR, CST3, RARS1, CSRP2, XBP1, RPL37A, HPS4, GPAT2, IGFLR1, ATP5F1D, PKM, BIN1, PRXL2A, WAC, GALNS, ACTG1, PGM2, YIF1A, ATP6V1D, TPM4, LCP1, GSTP1, DUSP7, MMP2, ETV5, HMOX1, RPL11, NDUFB9, DTX4, AIF1, KIF17, PDE4A, BCL2L11, RANGAP1, SMAD2, IFI44L, NCF2, DCUN1D3, ESD, SLC4A2, RNF149, ADCY3, FASTK, SDHA, EPB41L2, VEGFB, STT3B, HLA-DPB1, GLRX, TPP1, SLC29A3, ATP13A3, OSBPL9, PMP22, MSC, CYCS, C3, LILRA2, OMG, PFKP, LDLRAP1, SIRPB1, STING1, MCEMP1, EPB41L1, SLCO2B1, RPL13, TBC1D8, IFI6, SLC39A11, EIF2S2, HSPD1, RPL34, TIMM50, HPSE, IL10, SFXN3, UBA3, NCK1, CRABP2, SSTR2, CFL1, S100A4, EIF4G1, TRPV2, ANXA2, PKN1, TMEM158, RPS3, PHLDA2, LGALS3, DPP4, GSN, FCGR2B, CDC42EP3, EFR3B, TSPAN33, MRPL51, KLHDC2, CTSB, NCLN, LIMS1, MINDY1, CCL23, GAL, QPRT, SPARC, ATP6V1G1, ITGAX, ADAP1, NDUFS6, GUK1, RHOQ, CTTN, RTN1, PHLDA3, RPS27A, ANXA11, S100A9, RPLP0, RPL36AL, LYZ, NDUFAF8, ITGA3, PSMA5, NME1, AMZ1, CLEC2B, GPC4, RASGRP4, EIF1, HPCAL1, SPTAN1, LAPTM4B, SPPL2A, CD47, SOWAHC, YWHAE, PTPN18, TAP1, MPEG1, LFNG, FPR3, NCOA4, AMDHD2, RNF19B, PTGDS, CD99, RPS16, CH25H, SF3B5, GPR68, LPCAT1, ATP6AP1, RGCC, PSAP, SNX2, PTPN7, SEMA6B, GRINA, ARPC4, TNFSF13B, ERO1A, PHC2, DNAJA1, RER1, MMP7, TSPAN17, DOT1L, CYP19A1, CLPP, PSMG2, STIP1, OTOA, CYP27B1, IL17RA, INO80C, LAMB3, PTAFR, SULF2, TNS3, SELENOP, MAP2K3, SGK1, RBM3, SLC38A12, RAB3IL1, SLC9A7, MESD, S100A11, SLC28A3, ARHGAP18, ACSL1, SELENON, CLU, AHNAK, GABARAPL2, RNF145, SH3BGRL, PTGER2, SPON2, C1QA, MAP3K1, SNX5, GNPAT, CSF1, RPL35A, RASSF1, FAM20C, AQP3, MMS19, HLA-DRA, UBE2D1, NDUFS7, NDUFV1, PTPN12, HMGB1, ZNF219, SRM, RHOU, HOMER3, RPL10A, CD59, EPHX1, MYO1E, TMEM121B, OSBP2, SERPING1, CA2, WWTR1, PPP1R7, GRN, HLA-DMB, PON2, DRAM1, COX7B, TGM2, CLIP4, MREG, ALK, CYRIB, ALG5, ZBED3, HYAL2, GDI2, SH2B3, MFSD2A, FXYD6, ELOVL6, FABP5, SNX3, CAMP, CTNNBIP1, GPAT3, RPL31, NCF4, NUMB, CCL13, RAB9A, TMEM86A, PAPSS1, CCDC85B, TUBB6, SULT1C2, HLA-DRB1, NRP2, TREM2, DCSTAMP, ADAM15, TMBIM6, SAMSN1, MAN1B1, SECTM1, BIN2, AAMP, AZI2, PLBD1, APOC1, GLUL, ITGB1BP1, WARS1, ACTR3, RPL10, KLF11, RPLP1, GALM, JAML, ETHE1, DHRS3, RGS19, BAG5, A2M, CTSC, LDLR, RGS1, B3GAT3, PLXNC1, ABCB8, SLCO4A1, NT5C3B, ATF3, SERPINB1, TNFAIP2, LY9, RPL3, MFNG, PNRC1, EGR2, HEXA, FANCE, CXCL16, INTS1, SLC44A2, OAS1, PLCB2, RPS15A, PTGS1, NABP1, LAPTM4A, CCNI, ITPRIP, SLFN11, ITGA6, MTHFD1, SYPL1, RPL7A, TFRC, SPINT2, EEIG2, SCCPDH, UCP2, CXCL2, NINJ1, SCD, CYFIP1, PSMC6, VASP, YWHAH, HK2, HPGD, RAB5C, PPIA, PDCD5, CD37, ATP1B1, DOCK2, LGALS9, PDCL, CD82, ENO2, FURIN, TAP2, DRAP1, CTNS, TXNIP, DCTD, COXFA4L3, ABCG1, ARHGDIB, RIPK2, ZCCHC2, RTN4RL2, EIF6, STAC, CMPK1, SPSB1, ARHGEF2, CTSK, GPR137B, SLC46A3, BHLHE40, ECM1, PCNP, PFN1, IL1RN, RAB32, APOE, RAP1A, DAD1, NAA10, SEL1L3, RBBP6, CEP131, IL17RB, FLT1, LRCH1, G0S2, GRAMD4, TNFRSF1B, CCL18, ACAT2, PPARGC1B, RPS28, KLF2, CD164, SLC43A3, ACP5, JUP, ASPHD1, TMA7, KCNK13, VIM, RPL35, AQP9, CYBB, KLHDC8B, OAS2, MRTO4, PPP1R18, COX7A2, FGFRL1, TRIP12, TREM1, MPC1, SLC46A1, FES, NKAP, RHOC, IL4I1, RAP2B, BLVRB, LPL, ARPC1B, MBNL3, GOLGA5, NMRK1, TNNI2, IARS1, ANO10, MSRB2, PSMB5, COPB1, RAB40B, PLEKHF1, DUSP23, IQGAP2, RCSD1, TP53BP2, TIPE3, PSMB3, SRGN, COX5B, RHBDF2, ACOX2, GDE1, TIMP2, MYADM, TNFSF14, ACP2, LY6E, LGALS1, TIMP1, TMX2, SNTB1, HYAL3, FSCN1, UGP2, HAGH, FCMR, FARP1, PRDX5, APOL4, ATP6AP2, MRPL12, PTPRE, TNFRSF12A, SPOCD1, CXCL3, ITM2B, SCIMP, CHDH, RILPL2, HSD11B1, DOK3, BCL7C, ABHD5, ATL1, ACTB, DAG1, CYC1, NCS1, SLC17A9, PCSK6, PGBD5, TXLNA, GGTA1, TCN2, ENO1, UBTD1, LETM1, SLC20A1, ATP6V1E1, MRPL21, MATK, MRPL37, ALOX5, ATP1B3, TRAPPC2L, INSIG1, PLEK, ASAP1, MEI1, SGSH, CDH23, PRNP, ATP5PB, CYB5A, TOR3A, DESI2, CSPG5, STAC3, ENTPD1, SLC7A8, SLAMF8, CD300A, ZFP36L1, NDUFB6, TCIRG1, AHCYL1, STRAP, ATP6V1H, TUBB2A, AP1S2, MSMO1, HM13, FGL2, KCNJ5, C5AR1, PLIN2, SPINT1, PROCR, ZNRF2, BNIP2, MARCO, XPC, IFNAR2, EIF3K, CDKN1A, ISYNA1, COMTD1, PCYOX1, ELOVL5, MYO1D, ATPAF2, CDCA7L, EVI2B, TPT1, MGST1, SFPQ, ZYX, NSA2, FAM81A, HSP90AB1, CYTL1, MSANTD3, LDLRAD3, APOO, MMP9, CIRSR, LRRC25, SEMA7A, ANPEP, TGFBI, NMRK2, ARF4, LY86, BTBD2, MPHOSPH6, MFSD1, PLAUR, CHIT1, CCL4, APLP2, ST14, MAPK13, YEATS2, CLN8, FPR1, IL7R, CTSS, MPC2, BTG1, NANOS1, CD58, CD53, UBE2K, CRYL1, PIAS1, MADD, CAVIN1, GNA12, NAB1, PLP2, CMTM3, GOLGA7B, NRIP3, B4GALT5, HACD4, KIF3C, TSC22D1, CTSA, TCP1, OGFRL1, GAPDH, PTPN2, FAM162A, TOMM40, C8orf33, JAKMIP2, MARCKS, PRCP, SLC7A5, INTS13, SERINC5, YIPF3, CMKLR1, RPLP2, RPL19, PSMA1, PAM, NDUFA1, C16orf54, NQO1, YWHAZ, FUBP1, PNKD, PLPP3, SYS1, SNX24, CCL2, DHRS7, BIRC7, LAMP2, GSTM4, RPS27L, AMPD3, GM2A, EMILIN2, SPHK1, MYBPH, XAF1, LSP1, DOK2, SLC40A1, GIMAP1, F11R, SPN, CISH, TM4SF19, RPS6KA1, FECH, ODC1, CRTAP, GPRC5B, SOAT1, ITGAM, LIPA, TMEM43, ARRDC4, ATXN10, KRT10, FGR, HLA-C, MRPS7, RPL13A, ASRGL1, NDUFB4, ITGB3, PEA15, TNFSF15, MORF4L2, ALDH1A1, TIMP3, MANEAL, PDPN, GUSB, RPS12, ALOX5AP, RPL30, EMP1, CNBP, NEK6, ARLN, CD300LF, CARD19, PSMB6, ARHGAP15, SLC12A8, PIM1, PNP, PIEZO1, DNTTIP1, ATMIN, AP3B1, TAF9, NDUFA10, RNASE6, CD63, DEXI, RNASE1, FNIP2, SERPINE1, IFNGR1, KCNN4, SLC1A4, UQCRQ, HLA-DRB5, SERP1, FCGR2A, FIS1, RHBDF1, CTDSP2, RAC2, APIP, ATPAF1, PRDX6, FCGRT, RTRAF, DUSP13B, QPCT, TMEM37, CDKN2D, FDPS, OTULINL, CDC37, GPNMB, LAP3, LTB4R, STX4, ADGRE2, TSPAN4, LMNA, ALG13, HINT1, CKB, USP2, ACSS1, ARHGEF10L, EBP, CALM3, C5AR2, SH3BP5, SLA, CXCR4, BACH1, CCNG2, LILRB4, VAV1, VOPP1, LTBP3, SH3BP2, RPL24, MAFF, IL2RG, FGFR1, SLC3A2, CDIPT, PDLIM4, MRPS34, MPP1, NIBAN2, EIF3H, PTPN1, UCHL1, GAS6, APOBEC3A, ABCD1, OST4, IKBKE, SNRPB2, IRF2, MRC2, ADRA2B, AP1B1, P2RY13, CHRNA3, TUBB, CPM, MXD1, MBD2, PPP1R14B, AKR1B1, RBM12, ATP2A3, CHST11, GADD45G, NOP53, IL3RA, FAH, ENG, ARF1, ATP5F1C, IFIT2, EIF4E3, COX6A1, LTA4H, ADAM8, MNDA, PLAU, CREG1, NFAM1, BCAP31, LACC1, RRAGD, NDUFS2, LYSMD2, SLC29A1, MAT2A, SLC30A3, BCL3, CNIH3, LMO2, STK24, CLEC7A, NLN, CLTC, IVNS1ABP, MOB1A, MFHAS1, PPM1M, STUB1, SAR1B, EIF4G2, HDAC3, STMN1, PITPNB, UQCRFS1, RASSF2, ITGA5, S100B, FABP3, ANXA1, CCL8, AMFR, OCIAD1, ZNF710, SDCBP, CD302, GCA, TAF13, RNF130, CAPRIN1, TXNRD1, GCHFR, HLA-DQA1, SDF4, PIK3R1, SLC49A3

Column: media-8.xlsx-results-Target_Gene
Genes (15): CTSS, HLA-DMB, ITGB2, NCKAP1L, TLR6, ARHGAP25, CD14, IRF8, DOCK2, C3, TLR2, TREM2, CD300A, SYK, ITGAM
